Source: Rummagene, which extracts columns of genes from supplementary tables. Genes are given as human symbols even where the study used another organism, and not in the table's order.

Genes (16): RPS23, RPS17, RPS28, RPS27, RPS19, RPS21, RPS25, RPS24, RPS20, RPS15, RPS16, RPS29, FAU, RPS18, HTR1E, RPS26
Column: mmc1.pdf-9-S14

Paper: PMC10935688
